Paper: PMC4865363
Gene lists read by software from the paper's tables and supplementary files (Rummagene). Names were converted to human gene symbols, whatever the organism studied; row order is not kept.

Column: baw070.nxml--Gene_symbol
Caption: proteins for re-annotation by biocurators, among a total of 616 proteins. As shown in **Table 2**  Summary of the reannotation of PE5 entriesTSPOC14orf132FAM200BTTLL2FAM120AOSCCT8L2C1orf210CASP16FAM71E2C21orf119BOD1L2ZCCHC18RASA4B
Genes (11): GARIN5B, BOD1L2, TTLL2, FAM120AOS, CCT8L2, ZCCHC18, C1orf210, TSPO, RASA4B, ZBED11, C14orf132
